Source: Rummagene, which extracts columns of genes from supplementary tables. Genes are given as human symbols even where the study used another organism, and not in the table's order.

Genes (1960): A1CF, ABCA6, ABCC3, ABCC6, ABCD1, ABCD3, ABCD4, ABCG2, ABCG5, ABCG8, ABHD13, ABHD14B, ABHD16A, ABHD17B, ABHD18, ABO, ACAD10, ACAD11, ACAD8, ACAP2, ACBD5, ACE, ACE2, ACER2, ACER3, ACO1, ACOD1, ACOT12, ACOT9, ACOX1, ACOX2, ACP2, ACP6, ACRBP, ACSL5, ACSS1, ACTR1A, ACVR1B, ACVR2A, ACY1, ADAM10, ADAM15, ADAM22, ADAMTSL4, ADAP1, ADGRG6, ADGRG7, ADIPOR2, ADTRP, AFDN, AFF1, AFF4, AFG3L2, AGA, AGAP1, AGL, AGMO, AGO2, AGO4, AGPAT3, AGRN, AHCYL1, AHR, AIFM1, AK2, AKAP9, ALCAM, ALDH16A1, ALDH18A1, ALDH1A1, ALDH2, ALDH3A2, ALDH5A1, ALDH6A1, ALDH9A1, ALDOB, ALG11, ALG5, AMBRA1, AMN, ANK3, ANKFY1, ANKLE2, ANKMY1, ANKRD11, ANKRD13C, ANKRD28, ANKRD40CL, ANKRD42, ANKRD50, ANKS1A, ANKS4B, ANO10, ANO6, ANPEP, ANXA10, ANXA13, ANXA5, ANXA7, AP1AR, AP2A1, AP4E1, APAF1, APELA, API5, APIP, APLP2, APOH, APP, APPL2, ARCN1, AREL1, ARFGEF1, ARFGEF2, ARG2, ARHGAP18, ARHGAP21, ARHGAP26, ARHGAP32, ARHGAP35, ARHGAP5, ARHGEF11, ARHGEF12, ARHGEF19, ARHGEF5, ARID1B, ARID2, ARID3A, ARL1, ARL15, ARL6IP1, ARMH3, ARNT, ARSD, ARSG, ASAP2, ASB7, ASCC3, ASH1L, ASPH, ASS1, ASTL, ATF6, ATG16L2, ATG2B, ATG9A, ATL2, ATOSB, ATP10B, ATP11A, ATP11B, ATP11C, ATP1A1, ATP1B1, ATP2B1, ATP5F1A, ATP6AP1, ATP7A, ATP7B, ATP8B1, ATP9A, ATRN, ATXN1, ATXN1L, ATXN3, ATXN7, AVL9, B4GALNT1, B4GALT1, B4GALT5, BACH1, BAHCC1, BAIAP2L1, BAZ1A, BAZ2A, BAZ2B, BBOF1, BBOX1, BCAR3, BCHE, BCO1, BCO2, BCORL1, BCR, BDH1, BDH2, BEND7, BFAR, BIRC6, BLOC1S3, BLOC1S6, BLTP2, BLTP3B, BLVRA, BMAL1, BMP3, BMPR1A, BMPR2, BOD1L1, BPI, BRAP, BRCC3, BRI3BP, BROX, BRWD3, BSPRY, BTBD3, BTBD7, BTD, BTNL2, C1QL3, C1RL, C2CD2L, C3AR1, C8B, CABCOCO1, CACHD1, CADPS2, CALHM1, CAMKK2, CAMSAP3, CAND2, CANT1, CAPN13, CAPN15, CAPN2, CAPN5, CARD10, CARF, CARMIL1, CASD1, CASK, CASKIN2, CASP3, CASP6, CASP7, CASP8, CAST, CASZ1, CAT, CBLN3, CBY2, CCDC120, CCDC142, CCDC186, CCDC25, CCDC91, CCDC93, CCL25, CCNYL1, CCSER1, CCSER2, CD151, CD164, CD2AP, CD302, CD36, CD46, CD58, CD82, CDADC1, CDC14B, CDC40, CDC42BPA, CDC42BPB, CDC42BPG, CDC42EP4, CDC50A, CDC50B, CDCP1, CDH1, CDH17, CDHR2, CDHR5, CDK18, CDK19, CDON, CDR2, CDS1, CDX2, CEBPG, CEP104, CEP170B, CEP350, CERKL, CERS2, CERT1, CES2, CES3, CFLAR, CFTR, CGN, CHD2, CHD5, CHD7, CHPT1, CHRND, CIB1, CILK1, CITED2, CLCA1, CLCA4, CLCC1, CLCN2, CLCN3, CLCN6, CLDN1, CLDN12, CLDN2, CLDN23, CLDN3, CLDN4, CLDN7, CLEC7A, CLIC5, CLIP1, CLPB, CLPTM1, CLPX, CLRN3, CLSTN1, CLTRN, CLYBL, CMAS, CMIP, CMPK2, CMTM4, CNNM4, COBL, COBLL1, COL23A1, COLEC11, COMT, COPB1, CORO2A, COX15, COX6A1, CPA3, CPD, CPEB2, CPEB4, CPLX2, CPOX, CPQ, CPS1, CRACD, CRACR2A, CRAMP1, CRAT, CREB3, CREB3L1, CREB3L2, CREB3L3, CREB3L4, CREBRF, CREG1, CRHR2, CROT, CRY2, CRYBG1, CRYBG2, CSAD, CSF2RB, CSNK1A1, CSNK1G3, CSPP1, CSRNP3, CTDSP1, CTDSP2, CTIF, CTNNA1, CTNNB1, CTNND1, CTNS, CTRB1, CTSO, CTSS, CTSV, CUBN, CUEDC1, CUL5, CUL7, CWC25, CXADR, CXCL16, CXCL17, CYB5R2, CYB5R3, CYFIP1, CYP2U1, CYP3A5, CYP4F2, CYP51A1, CYRIA, DAB1, DAB2IP, DAGLB, DAO, DBI, DCAF10, DCBLD1, DCUN1D1, DCUN1D4, DDB1, DDB2, DDHD2, DDX3X, DECR2, DEF8, DEGS2, DENND1B, DENND4C, DENND5B, DEPDC7, DEPTOR, DGAT1, DGKQ, DHRS11, DHRS3, DHRS7, DHX9, DISP2, DLD, DLG1, DLG3, DLST, DMXL1, DNAJB12, DNAJB9, DNAJC1, DNAJC12, DNAJC22, DNAJC25, DNAJC28, DNAJC3, DNAJC6, DNAL1, DNM2, DOCK5, DOCK7, DOK4, DOLPP1, DOP1A, DPP4, DPP8, DPYD, DRAM2, DRD5, DSC2, DSG2, DSG4, DSP, DST, DSTN, DUOX2, DUSP16, DUSP3, DUSP8, DVL1, DYNC1H1, DYNC1LI2, E2F3, E2F7, EBAG9, ECI2, EDEM1, EDEM2, EDEM3, EDIL3, EDN3, EEA1, EEF2K, EFCAB14, EFNA1, EFNB1, EFNB2, EGFR, EHBP1, EHF, EHHADH, EIF2AK3, EIF4EBP2, EIF4G3, ELF4, ELMOD2, ELMOD3, ELOVL6, EMC1, EML2, EML4, EMP1, ENDOD1, ENPEP, ENPP1, ENPP3, ENTPD6, EP300, EPB41L1, EPB41L4B, EPCAM, EPG5, EPHA1, EPHX3, EPM2AIP1, EPN2, EPOR, EPPK1, EPS8, EPS8L2, EPS8L3, ERAP1, ERAP2, ERBB2, ERBB3, ERG28, ERICH4, ERLIN1, ERLIN2, ERLN, ERMP1, ERN1, ETFDH, ETNK1, ETS2, ETV3, EXPH5, EXT1, EXT2, F11R, F2RL2, F8, FA2H, FAABTP, FAAH, FABP1, FABP7, FAM110C, FAM114A1, FAM117B, FAM135A, FAM13A, FAM13B, FAM184B, FAM20B, FAM222B, FAM3C, FAM53C, FAM8A1, FARP1, FASTKD5, FAT1, FBLIM1, FBP1, FBRS, FBXO33, FBXO34, FBXO41, FBXO8, FCGR1A, FCHO2, FCHSD2, FEM1B, FER, FER1L6, FGD4, FGD6, FGFR3, FGL2, FHDC1, FHIP1B, FIG4, FKBP15, FKTN, FLNB, FLRT3, FLT3, FLVCR1, FMN1, FMN2, FMO4, FMO5, FNBP1L, FNIP1, FOSL2, FOXP4, FPGT, FRK, FRMD4B, FRS2, FRYL, FSD1L, FSTL4, FUBP3, FUCA1, FUCA2, FURIN, FUT2, FUT4, FZD3, FZD5, G3BP2, GAA, GAB1, GAB2, GAB3, GABRB3, GALC, GALK2, GALNT12, GALNT2, GALNT3, GALNT5, GALNT7, GALT, GAN, GANAB, GANC, GAREM1, GATA4, GATA6, GATAD1, GATM, GBA1, GBA2, GBA3, GBF1, GBP4, GBP6, GCC1, GCC2, GCH1, GCLM, GCNT2, GCNT4, GDA, GDF9, GDNF, GDPD5, GFM2, GFPT1, GGT1, GGTA1, GHR, GIGYF2, GIMD1, GIPC2, GIT1, GK, GKAP1, GLA, GLB1, GLCE, GLG1, GLTPD2, GLUD1, GLYR1, GM2A, GNA11, GNAQ, GNAT2, GNG12, GNPDA1, GNPTAB, GOLGA1, GOLGA4, GOLGB1, GOLM1, GOLM2, GOLPH3, GOPC, GORASP1, GPA33, GPAT3, GPATCH8, GPC4, GPC5, GPD2, GPHN, GPHRA, GPR107, GPR155, GPR176, GPR34, GPR39, GPR87, GPT2, GRAMD1B, GRAMD2B, GRAMD4, GRB7, GREB1, GRHL2, GRN, GRTP1, GSDME, GSE1, GSTA3, GSTZ1, GTF2IRD1, GUCD1, GUCY2C, GXYLT1, H2BC21, HABP4, HACD2, HACD3, HACL1, HACL2, HADH, HAVCR2, HBP1, HDAC4, HDAC5, HDHD3, HEATR5A, HEATR5B, HECTD1, HECTD3, HELZ, HEPH, HERC1, HERC2, HES2, HES4, HEXA, HFE, HGD, HHLA2, HIBCH, HIF3A, HINT3, HIPK2, HIPK3, HK2, HKDC1, HMGCR, HNF1A, HNF4A, HNF4G, HNMT, HNRNPUL2, HOOK1, HOOK2, HOXA6, HPD, HPSE, HRG, HS3ST6, HS6ST1, HSD17B11, HSD17B4, HSDL2, HSF5, HTR2B, HTR4, HYCC1, HYCC2, HYI, HYKK, IARS2, IDH1, IDNK, IDS, IDUA, IFITM5, IFNAR1, IFNGR1, IFNGR2, IFNLR1, IFT172, IGF2BP2, IGF2BP3, IGF2R, IGSF23, IGSF5, IGSF6, IHH, IL13RA1, IL15, IL17RA, IL18, IL1RAP, IL22RA1, IMMT, INAVA, INO80D, INPP5A, INPP5J, INSIG1, INSIG2, INSR, IPMK, IQCN, IQGAP2, IQSEC2, IREB2, IRF6, IRS2, ISOC1, ITCH, ITFG1, ITGA2, ITGA3, ITGA9, ITGB1, ITGB4, ITPKC, ITPR2, ITPR3, ITPRID2, ITPRIPL2, ITSN1, IWS1, JARID2, JKAMP, JMJD8, JMY, JPH4, KANK1, KAT2B, KATNIP, KCNC1, KCNE5, KCNIP2, KCNJ13, KCNJ2, KCNJ6, KCNK5, KCNT1, KCTD14, KCTD2, KCTD7, KDELR2, KDF1, KDM1B, KDM3B, KDM4A, KDM5B, KDM5C, KDM6B, KDM7A, KDSR, KGD4, KIAA0232, KIAA0319L, KIAA0753, KIAA1217, KIAA1671, KIDINS220, KIF13A, KIF13B, KIF16B, KIF21A, KIF3B, KIFC3, KITLG, KLC3, KLC4, KLF3, KLF5, KLF6, KLF7, KLF9, KLHL1, KLHL24, KLHL25, KLHL28, KLHL4, KLHL9, KLRG1, KMT2C, KMT2D, KRAS, KTN1, KYNU, L3MBTL3, LACC1, LACTB2, LAMC2, LAMP2, LAPTM4B, LARGE1, LARGE2, LARP1B, LATS1, LCORL, LCT, LDAH, LDB3, LDHD, LEAP2, LEMD3, LENG9, LEPROT, LGALS3BP, LGALS8, LGR4, LHFPL2, LIMA1, LIMD1, LIPG, LIPH, LLGL2, LMAN1, LMBR1L, LMBRD1, LMBRD2, LMNA, LMNTD2, LMO7, LMTK2, LMTK3, LNPK, LONRF3, LPCAT3, LPGAT1, LPIN1, LPIN3, LPP, LRAT, LRATD1, LRATD2, LRBA, LRCH3, LRIG2, LRP1, LRP10, LRP11, LRP2BP, LRP4, LRRC19, LRRC51, LRRC55, LRRC58, LRRC66, LRRFIP2, LRRK1, LSR, LSS, LUZP1, LYPD1, LYSMD3, MAB21L3, MACO1, MAF, MAFB, MAGI1, MAGI3, MALL, MAML1, MAN1A1, MAN1A2, MAN2A1, MAN2A2, MANEA, MAOA, MAOB, MAP3K13, MAP3K15, MAP3K21, MAP3K5, MAP4K3, MAP4K5, MAP7, MAPK6, MAPK7, MAPKAPK3, MARVELD3, MAST2, MAST4, MAX, MB21D2, MBD6, MBOAT7, MBP, MBTPS1, MBTPS2, MCCC2, MCU, MCUR1, MED13, MED13L, MEGF9, MEP1A, MEP1B, MET, MFAP3, MFN2, MFSD1, MFSD11, MFSD2A, MFSD2B, MFSD6, MFSD6L, MGAM, MGAT1, MGAT2, MGAT3, MGAT4A, MGAT5, MGRN1, MGST3, MIA3, MICAL2, MICAL3, MICU1, MIDN, MIEF1, MIGA2, MIMS2, MINDY1, MINK1, MISP, MITF, MME, MMP15, MMUT, MNT, MOB1B, MOB3B, MOGAT1, MOGAT2, MON2, MPC2, MPP1, MPP7, MPZL2, MR1, MRC1, MROH1, MRTFB, MS4A8, MSANTD4, MSL1, MSR1, MSRB3, MST1, MST1R, MTFMT, MTMR11, MTMR3, MTMR4, MTREX, MTSS1, MTTP, MTUS1, MUC13, MYCBPAP, MYH14, MYLIP, MYO10, MYO18A, MYO19, MYO1A, MYO1D, MYO1H, MYO5B, MYO6, MYO7A, MYO7B, MYO9A, MYORG, MYRFL, MYSM1, MYT1, NAA25, NAAA, NAALADL2, NADSYN1, NAGS, NAPEPLD, NAPRT, NAT1, NBAS, NBEAL1, NBR1, NCKAP1, NCKAP5, NCOA1, NCOA2, NCOA4, NDST1, NDST2, NDUFB4, NDUFS1, NECTIN2, NECTIN3, NEDD4L, NEK3, NEO1, NET1, NEU1, NEU2, NEU3, NF1, NGLY1, NHLRC3, NHSL1, NHSL2, NHSL3, NIPAL1, NIPAL3, NIPSNAP1, NKTR, NLRP1, NLRP12, NLRP3, NLRP6, NMNAT1, NMT2, NNAT, NNT, NOL4L, NOS1AP, NPC1L1, NPEPPS, NPHP3, NPTN, NQO1, NR1D2, NR1H4, NR1I2, NR1I3, NR3C2, NR5A2, NRIP1, NSUN4, NT5C3A, NT5DC3, NT5E, NTN4, NTS, NUB1, NUCB1, NUDT12, NUDT13, NUDT7, NUFIP2, NUGGC, NUMA1, NUMB, NUS1, NXPE2, OAT, OCIAD2, OCLN, OCRL, OGFOD3, OIT3, ONECUT2, OPHN1, OPLAH, OR11H7, OR2I1, ORMDL3, OS9, OSBP, OSBPL1A, OSBPL2, OSBPL6, OTC, OTOG, OTOP3, OTUD7B, OXCT1, OXSR1, P2RX4, P2RX7, P2RY1, P4HB, PADI3, PAFAH1B1, PAFAH2, PAG1, PAK1, PAK4, PAK6, PALS1, PANK1, PANX1, PAPPA2, PAQR3, PAQR5, PARD3, PARD6B, PARP14, PARP16, PARP3, PARVA, PATJ, PATL2, PAWR, PAX4, PC, PCBP3, PCCA, PCCB, PCDH1, PCK2, PCNX1, PCSK1, PCSK5, PCTP, PCYOX1, PCYT1A, PDC, PDCD6IP, PDE3A, PDE4DIP, PDE5A, PDGFC, PDHA1, PDLIM1, PDLIM5, PDP1, PDP2, PDPK1, PDPR, PDXK, PDZD8, PDZK1, PEAK1, PECR, PELI3, PEPD, PER1, PEX1, PEX13, PEX3, PEX6, PFKFB2, PFKFB4, PFKP, PGM1, PGM2, PGPEP1, PGRMC1, PGRMC2, PHACTR4, PHF20L1, PHKG2, PHLPP1, PHLPP2, PICALM, PIGA, PIGG, PIGM, PIK3C2A, PIP4K2C, PIP4P1, PIP5K1B, PIPOX, PIR, PJA2, PKD2, PKD2L2, PKLR, PKN2, PKP2, PLA2G12B, PLA2G3, PLA2G4F, PLA2G7, PLAGL1, PLAGL2, PLB1, PLBD2, PLCE1, PLD1, PLEC, PLEKHA5, PLEKHA6, PLEKHA7, PLEKHF1, PLEKHG1, PLEKHG6, PLEKHH1, PLOD3, PLPP1, PLPP2, PLPP6, PLPPR4, PLS1, PLSCR2, PLXNA1, PLXNB2, PLXNB3, PM20D1, PNPLA2, PNPLA8, PNPO, POF1B, POFUT1, POGK, POGLUT3, POLA1, PON2, PON3, POR, PPARA, PPARGC1A, PPARGC1B, PPCS, PPFIBP2, PPIP5K1, PPIP5K2, PPL, PPM1A, PPM1K, PPM1L, PPP1R10, PPP1R12A, PPP1R13L, PPP1R15B, PPP1R26, PPP6R3, PRDM16, PREPL, PRKAA1, PRKAA2, PRKAG2, PRKAR2A, PRKCA, PRKCE, PRKCI, PRKDC, PRKG2, PRKN, PRKX, PRLR, PRNP, PROB1, PRODH, PROKR2, PRPSAP1, PRR14L, PRR15L, PRRC2C, PRRG2, PRRG3, PRRG4, PRSS22, PRSS58, PRSS8, PRXL2A, PSEN1, PTEN, PTER, PTGFRN, PTGR2, PTK6, PTPN21, PTPN3, PTPN9, PTPRA, PTPRD, PTPRF, PTPRG, PTPRJ, PTPRN2, PTPRO, PUM2, PURA, PVR, PXN, PXYLP1, QSOX1, RAB11FIP1, RAB11FIP4, RAB3GAP2, RAI1, RALGPS1, RAP1GAP2, RAP2A, RAPGEFL1, RAPH1, RASSF6, RAVER2, RAX2, RB1, RBM15, RBM47, RBP2, RBPJ, RCBTB1, RCOR1, RDH10, RDH11, REEP3, REEP6, RELCH, REP15, RER1, RERE, RETSAT, RFFL, RHPN2, RILP, RIPK1, RIPK4, RNASE12, RND2, RNF103, RNF128, RNF141, RNF169, RNF185, RNF214, RNF24, RNF32, RNF34, RNFT1, ROCK2, ROS1, RPRD2, RPS6KA3, RPTOR, RREB1, RSBN1, RTL5, RTN3, RTN4, RUSC1, RWDD4, RXRA, SACK1B, SACK1G, SAMD4B, SAP30L, SAR1B, SARM1, SASH1, SC5D, SCAMP1, SCAMP2, SCARB1, SCARB2, SCCPDH, SCD, SCIN, SCO1, SCP2, SCPEP1, SCTR, SCX, SDF4, SDHA, SDK2, SDR42E1, SDR42E2, SDSL, SEC14L3, SEC16B, SEC22B, SEC22C, SEC23A, SEC24A, SEC24C, SEC24D, SEC31A, SECISBP2L, SEL1L3, SELENOI, SEMA3C, SEMA4B, SEMA4G, SEMA6A, SENP2, SEPSECS, SERAC1, SERINC2, SERINC3, SERINC5, SERPINB6, SERTAD2, SESN3, SETBP1, SETD1B, SETD2, SFT2D2, SFXN5, SGK3, SGMS2, SGPL1, SGPP2, SH2D7, SH3D19, SH3GL2, SH3RF1, SH3YL1, SHB, SHLD2, SHMT1, SHPK, SHPRH, SHROOM1, SHROOM2, SHROOM3, SIPA1L3, SKAP2, SKIC3, SLAIN2, SLC11A1, SLC11A2, SLC12A7, SLC13A2, SLC16A14, SLC16A5, SLC17A5, SLC17A7, SLC18A2, SLC19A1, SLC19A2, SLC1A1, SLC22A16, SLC22A23, SLC22A4, SLC22A5, SLC25A15, SLC25A20, SLC25A24, SLC25A34, SLC25A42, SLC25A43, SLC25A44, SLC25A46, SLC26A2, SLC27A2, SLC27A4, SLC27A5, SLC27A6, SLC28A1, SLC28A2, SLC29A2, SLC29A3, SLC2A13, SLC2A2, SLC2A9, SLC30A1, SLC30A10, SLC30A4, SLC30A5, SLC30A6, SLC30A9, SLC31A1, SLC31A2, SLC33A1, SLC35A2, SLC35A3, SLC35A5, SLC35D1, SLC35D2, SLC35E1, SLC35E2B, SLC35F5, SLC35F6, SLC36A1, SLC37A1, SLC37A4, SLC38A12, SLC38A2, SLC38A4, SLC38A7, SLC39A1, SLC39A14, SLC39A2, SLC39A4, SLC39A7, SLC39A9, SLC3A1, SLC3A2, SLC40A1, SLC41A2, SLC44A1, SLC44A4, SLC45A3, SLC49A4, SLC4A4, SLC4A8, SLC52A3, SLC5A1, SLC5A11, SLC5A12, SLC5A8, SLC5A9, SLC67A1, SLC67A2, SLC6A14, SLC6A18, SLC6A19, SLC6A20, SLC6A4, SLC6A6, SLC71A2, SLC7A7, SLC7A8, SLC7A9, SLC9A1, SLC9A3, SLCO4A1, SLMAP, SLU7, SMAD1, SMAD3, SMAD4, SMAD9, SMARCD1, SMCR8, SMIM24, SMPD3, SMPDL3A, SMPDL3B, SMURF1, SMURF2, SNTB2, SNX13, SNX24, SNX25, SNX33, SNX7, SNX9, SOAT2, SOCS2, SOCS6, SORBS1, SORBS3, SORD, SORT1, SOS1, SOS2, SOWAHA, SOWAHB, SOWAHD, SOX6, SP140L, SP3, SPACA3, SPAG9, SPECC1, SPINT1, SPIRE1, SPOPL, SPPL2A, SPRED2, SPTA1, SPTLC1, SPTLC2, SPTLC3, SRC, SRD5A1, SREBF1, SRGAP3, SRP72, SRXN1, SSH1, SSH3, ST14, ST18, STAM2, STARD13, STARD3, STARD4, STAU1, STEAP1, STEAP2, STEAP3, STIM1, STK38L, STOM, STON2, STRADA, STT3B, STX17, STX3, STXBP3, STXBP5, SUCLG1, SUCLG2, SUGCT, SULF2, SULT1B1, SULT6B1, SUMF1, SURF4, SUSD6, SVIL, SYNE3, SYNJ2, SYNJ2BP, SYNRG, SYT17, SYTL4, SYTL5, SZT2, TACC2, TANC1, TAOK1, TAOK2, TAOK3, TAP2, TAPT1, TBC1D23, TBC1D32, TBC1D8B, TBC1D9, TBK1, TBL2, TBX3, TC2N, TCEA3, TCF7L2, TCN2, TDRD6, TDRD7, TEAD1, TENT4B, TESK2, TET2, TET3, TEX2, TFCP2L1, TFE3, TFRC, TGM5, THRA, TICAM1, TJP1, TJP2, TJP3, TKFC, TLE4, TM4SF20, TM4SF4, TM6SF2, TM7SF3, TM9SF1, TM9SF2, TM9SF3, TM9SF4, TMBIM1, TMBIM6, TMC4, TMC5, TMC7, TMCO4, TMED10, TMED5, TMED7, TMED8, TMEM102, TMEM106A, TMEM116, TMEM127, TMEM135, TMEM143, TMEM144, TMEM164, TMEM169, TMEM171, TMEM176B, TMEM181, TMEM184A, TMEM184C, TMEM185A, TMEM201, TMEM220, TMEM236, TMEM245, TMEM248, TMEM33, TMEM45B, TMEM51, TMEM53, TMEM59, TMEM63A, TMEM63B, TMEM65, TMEM72, TMEM87B, TMEM91, TMEM94, TMLHE, TMPRSS15, TMPRSS2, TMPRSS4, TMT1A, TNFSF15, TNPO1, TNRC18, TNRC6B, TOB1, TOB2, TOM1L1, TOM1L2, TOR1A, TOR1AIP2, TOX3, TP53I3, TPCN1, TPCN2, TPI1, TPP1, TRABD2B, TRAFD1, TRAK1, TRAM2, TRANK1, TRAPPC10, TRAPPC8, TREH, TRIL, TRIM15, TRIM2, TRIM25, TRIM32, TRIM36, TRIM38, TRIM39, TRIM41, TRIM66, TRIO, TRPC3, TRPM4, TRPM6, TRPM7, TSC22D1, TSHB, TSPAN12, TSPAN15, TSPAN3, TTC17, TTC38, TTC39A, TTC39B, TTC7B, TTYH2, TUBAL3, TUT7, TWF1, TYW1, UACA, UBE2R2, UBE2Z, UBE4A, UBQLN1, UBR1, UBR2, UEVLD, UFL1, UGCG, UGGT1, UGP2, UGT2A1, UGT8, UHMK1, ULK4, UNC13B, UNC5CL, UNC93A, UQCRC2, USH1C, USO1, USP12, USP28, USP30, USP32, USP33, USP43, USP45, USP53, USP6NL, USP9X, UTRN, UVRAG, VAMP4, VAMP7, VANGL1, VAV2, VCL, VCPIP1, VEGFA, VIL1, VIPR1, VMP1, VPS13B, VPS13C, VPS13D, VPS37B, VPS45, VPS54, VPS9D1, VSIG4, VSIR, VSTM5, VWA2, VWA8, WASF2, WDFY1, WDFY3, WDR11, WDTC1, WIPF2, WIPF3, WLS, WNK3, WNT1, WNT11, WNT8B, WWC2, XIAP, XIRP1, XKR9, XPNPEP2, XPR1, XRN1, XXYLT1, XYLB, YAP1, YES1, YIPF4, YIPF6, YPEL2, ZAR1L, ZBTB34, ZBTB40, ZBTB41, ZBTB43, ZBTB6, ZBTB7A, ZBTB7B, ZC3HAV1, ZCCHC14, ZDHHC17, ZDHHC20, ZDHHC23, ZDHHC5, ZDHHC9, ZER1, ZFC3H1, ZFP3, ZFYVE1, ZFYVE16, ZFYVE19, ZFYVE9, ZHX3, ZNF112, ZNF217, ZNF248, ZNF322, ZNF432, ZNF518A, ZNF614, ZNF684, ZSCAN20, ZSCAN25, ZSCAN29, ZSWIM5, ZSWIM6, ZSWIM8, ZZEF1
Column: pone.0308983.s001.xlsx-GLP2_InjvsBSA_Inj_deg_up-gene_name

Paper: PMC11326568 (part 1 of 2)
